Source: Rummagene, which extracts columns of genes from supplementary tables. Genes are given as human symbols even where the study used another organism, and not in the table's order.

Genes (10): CXCL8, MYC, FN1, ITGAM, IL6, JUN, TLR4, PTPRC, STAT3, IL1B
Column: 41598_2024_Article_56562.nxml-Table_2-Name

Genes (10): MYC, JUN, IL1B, PTPRC, FN1, HSP90AA1, PPARG, MAPK3, RPS27A, IL6
Column: 41598_2024_Article_56562.nxml-Table_2-Name_1

Genes (10): IL1B, FN1, TLR4, MYC, STAT3, PTPRC, IL6, JUN, HSP90AA1, MAPK3
Column: 41598_2024_Article_56562.nxml-Table_2-Name_2

Genes (1009): ENTPD1, ZMAT1, LAMP2, THBS1, INKA2, PPM1K, SCPEP1, ABCA10, FAHD2A, CHST15, MGP, TMUB2, CRISPLD1, C16orf89, CLEC12A, HLA-DQA1, RNF125, C6, F5, NPL, HMGN2, PYGL, ACTN1, OSGIN2, ITGAM, MOXD1, CXCL1, SLC25A20, PSD3, SIRPA, CLEC4E, CSF2RA, EGLN3, CSF3R, AQP9, NTM, ADAM8, H4C14, SRGN, HSPA1A, KLHL30, RPS27, PODN, GEM, MRPL44, NUMB, MTX1, DPYSL3, TLR4, PKN2, UBE2I, MNS1, FNDC1, BPI, PHYHIPL, GPCPD1, BOC, CLEC5A, ABCB1, MYBPC3, DOK5, APBB3, MS4A6A, RAB31, GPC6, SNCA, NAMPT, SELENOP, C5AR1, SYT15, ALPL, TCN1, ALDOB, SULF2, MAP3K13, GBGT1, MAP3K8, COQ5, HLA-E, ITLN1, IRS2, SPTAN1, HLA-DMB, TREM1, SIK1, NUDT14, JDP2, SVEP1, LPGAT1, SH3BP5L, CAV1, NLRP12, HLA-F, DGAT2, MME, RTL3, SKAP1, PTEN, MTSS1, APMAP, CXCL12, C9orf72, MAPK3, HLTF, GSDME, AMFR, EIF4E3, EPHX2, FKBP8, CD163, CCPG1, PGS1, PGD, EFEMP1, NPIPB3, TMEM176B, MLYCD, HIP1, ABHD18, ADGRG3, ANOS1, RASSF4, PLCE1, CEACAM8, CRHBP, OSCAR, IFIT3, LYZL4, ALOX5, H2BC3, CPD, CD14, CNOT12, ITGB3BP, GNLY, ABCG2, GABARAPL1, CCL20, CMTM2, MKNK1, CCDC80, GADD45B, KIZ, ANGPTL1, BTBD8, SEMA3E, CCDC3, RTN3, CACNA1E, CD37, PTPRC, FMOD, PRM1, PTAFR, GAS7, CEACAM4, ZSWIM4, SESN3, LILRA5, CCNL1, P3H2, CAMP, NCF2, HNRNPH1, ATP6V0B, IFNAR1, TNFAIP3, DPEP3, TP53INP2, LOXL2, SPON1, QSOX1, CHSY1, SLC16A3, SLC16A9, CGNL1, GYG1, IWS1, SULF1, HSDL2, RASL11B, GLRX3, OMD, HLA-DRA, MMP9, SHKBP1, HYAL3, IL1R2, CD93, H2AC20, KAZN, HECW2, FKBP3, NCF4, CCND1, F3, SCN2B, MXRA5, CRYM, CXCL16, ADAM9, ATOSB, SLC9A8, EDIL3, RNF149, CCL4, ZNF398, CTSK, ETS2, PLXDC2, ST8SIA6, HAPLN1, IGF2R, FCAR, GNA13, SLA, BACH1, SERPIND1, PLA2G4C, ATP2C1, PROZ, LUM, HTR4, ADAR, PIK3IP1, MAN2A2, HBB, S100A12, VCAN, ICAM1, TRIM4, OSBPL8, SLN, BEX1, THBS4, NACC2, DYRK2, HMGB2, PPM1A, LIN7A, OR51E1, CD83, LTBP4, NDEL1, TMEM167A, RNF141, CKS2, CNOT7, TM6SF1, ATAD1, FGF1, NMNAT2, CD74, UTS2, SAA4, EXOC6, ZSWIM6, TCIM, SEMA3G, ZNF281, MOGAT1, ITGAX, CRISPLD2, SLC30A5, CKAP4, DENND3, ZNF676, BCL3, TPCN1, ISLR, EMC2, UBTD1, SLC9D1, HDAC4, PHACTR1, DUSP1, SMOC2, FCER1G, PREX2, ASPN, HLA-DPA1, GALNT4, IL13RA1, GNA14, CHORDC1, LILRA3, QSER1, NPR3, KRT7, CD247, PLIN4, FGR, LILRB2, EOMES, SNX12, TGFA, LMO3, ABHD5, TMEM40, CLEC7A, P2RX1, NPNT, C5orf63, FRZB, ZNF273, ANKRD36, C1QTNF7, PLBD1, COXFA4L3, BEST1, MEOX2, IL18R1, CDKN1A, SCN8A, H2AC15, FLOT1, MAP4K1, ADA2, GASK1B, APOD, S1PR1, DHRS13, KCTD12, HK3, FPR1, HBM, XIRP1, DTX3L, ASAP1, PJA2, TRIL, CLDN9, FOXN3, SULT1A1, PDZK1IP1, ARID5B, SLX4IP, CITED4, MYO18A, TPD52L2, IL10RA, ELF2, ITIH5, KLHL13, KCNJ15, EREG, XAF1, SPHKAP, TBCK, EGFL6, RPL37A, LTAP1, CEBPB, TXNIP, LRRC10, KCNMB2, IQGAP1, KIF13B, TULP2, COLQ, POSTN, ANKRD33, CHST9, MSRB1, GLT8D2, SORL1, HRH2, SDCBP, H2BC21, CFAP43, ATXN1L, CLEC4D, GPAM, PHLDA1, HPGDS, LPCAT2, GPAT3, DBN1, APLNR, STK17B, ZNF746, FCMR, SMPDL3A, SUSD6, C1RL, C3orf62, ARHGEF40, YEATS2, COL6A6, PI16, PILRA, RNASE2, ANTXR1, TYROBP, PADI2, LPAR4, AP3M2, ADAMTSL1, EPM2AIP1, RGS2, FAM229B, MAPT, GALNS, RNF144B, ROPN1L, SYNC, OLFML1, USP9Y, H2AC18, IFIT2, SLC7A7, OGN, KIF1B, IL1RN, AIF1, SYPL1, TXN, GSTM1, THBS2, TMEM91, ADGRE2, VNN2, ANKRD34C, MSRA, PTN, ARL16, EIF3L, CCNJL, AGO1, ADGRL3, SCIN, CHRDL1, FBXO32, MCEMP1, PFKFB2, FZD7, MORF4L1, ZG16, TNFAIP2, YIPF6, TLR8, RAB32, HLA-DRB3, OSM, MOSPD2, DDIT3, CSRNP3, SACK1H, PPP1R15A, PDLIM7, YBX1, TSPAN15, ATG16L2, HLA-A, IFI44L, SLC25A29, ASPRV1, DCAKD, SFRP1, HLA-DPB1, ZNF483, MBP, CPVL, PLAUR, PISD, FHL5, GNAI3, MPZL2, ADIPOQ, JUN, GSTM5, TMEM88, THOC5, CST7, CCL5, SUMO1, GJA4, ZFP36, ADRA2C, GSN, PGLYRP1, LGALS8, USB1, JCHAIN, CPE, CYSTM1, AOC3, SLC25A44, HSPA2, JAK2, CHRDL2, LILRB3, SYCP2, HCAR3, LILRA2, CD55, CYP2J2, ADM, SLC49A4, IRAK3, QRICH2, FMO4, DDX11, FCGR3B, SLC26A8, KMT2E, PEAK3, TGFB2, DSC1, SERINC1, QTMAN, ACCS, NR4A2, RASSF2, ZZZ3, AGPAT1, BTNL9, ALOX5AP, RNPS1, NKG7, ZNF160, SAMSN1, PDLIM3, CNIH4, ODC1, ANKMY2, GORASP2, STAT4, COA4, IL17RA, BMAL1, DENND6A, CEACAM6, MTHFS, RNF24, SLC24A4, OPLAH, BASP1, PYCR3, MXD3, TSHZ3, MFF, SLC38A3, INPP5A, NR4A3, ECM2, RPS4Y1, IFRD1, RGCC, SLC22A15, LY96, ARG1, REPS2, PPP1R3D, RIN2, CEBPA, CENPF, ZBP1, NAPEPLD, NEB, GSTM2, PDE1A, MCL1, SCN7A, TRPC4AP, MX1, PTX3, EGR1, S100A8, DPT, LRRFIP1, ST3GAL4, USP42, FBLN1, ITGBL1, PFKFB3, VMP1, NPPA, RABGEF1, THY1, INMT, EPHA3, KLF4, SEMA4A, PRKCI, NPPB, USP10, WNT9A, CD36, ZFY, FGF14, GRIA2, EDA2R, RXRG, TGM2, FSTL3, PANX2, LPAR2, TSEN34, TIMP2, PDLIM1, ZNF652, RPSA, ANGPTL4, ABCA7, UTY, SAMD12, TREML2, NAP1L2, FRAT1, OGDHL, DOCK5, CTNS, ADGRE3, SASH1, DIO2, CEP19, PRDM1, SAA1, DMXL2, LONRF2, ARRDC3, S100P, FCN1, CD1C, WTAP, SPTBN1, MBOAT7, RAB27A, CD300LF, MYO15B, HLA-B, KIT, SASH3, BECN1, ATRNL1, FLOT2, LIMK1, GLUL, FBXL13, CEBPD, POR, MTMR3, TNNT3, RNASEL, DDX60, FOSL2, ING1, TSPAN7, CEACAM1, F2RL2, GPX3, PLCH2, TMEM120A, PSORS1C2, CXCL10, CXCL2, UCHL1, FOS, ARRDC4, SLC37A3, GCA, HSPA8, EXT1, MT1E, RNMT, NRK, MANSC1, BCL6, TNP2, NT5E, PPCDC, FCGR2A, COL3A1, CHST3, MMP16, MAP3K2, WARS1, NFE2, CDA, TIMP4, NADK, HDGFL3, ZNF83, APLP2, ZFP36L1, RGL4, CTAGE4, HDGFL2, RSRP1, CPXM2, SAMD9L, ANXA3, OLFM4, STK3, BRINP2, B4GALT5, BTN3A1, SFRP4, VEGFB, CREB5, RNF5, DPH7, MISP, LCN2, LIPH, CXCL14, PCDHB5, LRTM3, VNN1, CRCP, SLC6A1, SLC27A6, DOK3, MGAM, HLA-DRB5, ZSCAN31, ALDH2, HAL, CSTA, GPRASP1, LEPR, IPO8, FES, CREB1, CX3CR1, KDM5D, SLC2A3, TRIM22, NREP, SLC1A2, NBEAL2, ABTB3, RBP7, F12, LAMA4, HERC6, FBXO40, TIAM2, NUDT7, OSBPL2, DCTN1, PCCB, ATG2B, FKBP5, MAFF, ACSL1, ZMYND15, BCL10, UQCC1, TSHZ2, STXBP3, NFKBIA, DDX24, MBOAT2, C10orf71, TMEM121B, GJA1, CXCL8, CADPS, SFXN5, CD68, G6PD, CD33, PPP1R3C, TGM3, NDUFAF6, NIN, PDE5A, LIME1, CCRL2, PROM1, HLA-DRB1, GABPB2, URGCP, HNRNPD, TBKBP1, C1QTNF2, ZNF714, ANKFN1, SYN2, CDK5R1, SMAD4, MAPK10, SIRPB1, P2RY13, GPR141, ARF3, RSAD2, PLCG2, TPP1, CD24, LYZ, ADCY4, LUC7L3, PFKFB4, VSIR, SCUBE2, MATN2, FGF12, NFIL3, ACKR4, WDR55, TNNT1, POTEE, FREM1, SDCCAG8, NLRP3, TRIB1, NLRC4, BMX, STX3, ACSL4, NSFL1C, SEC62, NRG1, FPR2, H4C15, GNB3, SHCBP1L, MPEG1, ADGRD1, ERO1A, FTH1, CFAP263, CALM1, TLR2, OTX1, MYH10, MAN1A2, SERTAD3, SKIL, ARAP3, ENPP2, TAF7, ST6GALNAC2, DYNLL1, PRR29, MAFB, NTPCR, DOCK4, RRAGD, POLR2J3, ZNF844, C1QTNF9, MTERF4, PAK2, SERPING1, GLT1D1, RILPL1, ARHGAP29, FN1, FBXL5, PDK4, GATM, DDX3Y, ZBTB16, AP1G2, ZNF143, ORM1, ENAM, SDSL, FAR2, FYN, ITPRIP, SKAP2, VPS9D1, TNFAIP6, ANKHD1-EIF4EBP3, FOLR3, RGS4, LMNB1, AMY1C, CTBS, CBS, ZEB2, CHI3L1, LCK, MSS51, THBD, IER3, HNRNPDL, SLPI, SVIL, TSR3, GUCA1C, MYOC, HLA-DOA, SRPK1, STX11, PADI4, HDAC11, HFE, SLC22A4, NFASC, KCNJ2, HJV, FAP, GPR22, ACP3, NAP1L3, PPID, SERPINB1, NALF2, ZDHHC18, TMEM71, COL14A1, KLHL8, ALDH1A1, SERPINA1, ZMYM6, ELMO2, GARNL3, FAM216B, AGTRAP, GRAMD2A, LARP7, HP, PPP4R1, HBEGF, CYP4F3, FOSB, TRIM10, EDN1, CA4, PLXDC1, SLC40A1, S100A9, RETREG1, TTLL7, CD58, RBM47, XPO1, FAXDC2, ECHDC3, ATP6V1C1, OSBPL1A, PDGFC, XPO6, ANPEP, ERCC5, PMAIP1, PLEKHO2, IFIT1, DYSF, CPT1A, BCL2A1, HSPH1, NFKBIZ, HMCN1, CFAP61, NIF3L1, TBC1D14, DIPK2A, RGS1, ANKRD29, AREG, LRP10, METTL24, PPP1R9A, QPCT, TBX10, ATP1B4, GBP4, COL1A1, RFX2, CREM, DZIP3, GZMB, TNFRSF12A, ZYX, CYRIA, GPER1, LCP1, KCNN3, SIPA1L2, HTRA1, RNASE6, SPI1, TMEM182, BST1, TSPAN9, EXTL3, RAF1, PELI1, KCNAB1, SULT1B1, COX7B, SLC11A1, ACOX1, SHISA5, CCDC141, ZNF438, ADGRG1, LTB4R, EIF1AY, STXBP5, IL1B, CPNE5, EPAS1, PLEKHH2, SLC6A6, TLL2, LRRC17, MFAP4, DRAM1, SBNO2, LTBP2, CHST13
Column: 41598_2024_56562_MOESM3_ESM.xlsx-Upregulated_genes-Upregulated_CVD_genes

Genes (765): ADH1A, TIMP4, TUBA3E, ITM2B, TGFBR2, ADAMTS4, HEY2, PLA1A, CD3E, ETS2, SLC2A1, B3GALT2, KCNK6, HSP90AB1, AMY1A, VAT1L, TNFRSF25, CYSLTR2, PPM1K, NIPA2, ATP1B3, TMT1B, DENND11, KLF9, F13A1, S1PR5, CD7, OSMR, PCGF6, ABLIM1, AK2, TGFBR3, MCOLN2, ADISSP, BOLA2, CEBPA, LTA, PIK3R1, AASS, CD79A, SERPINE1, MRAP, TYRO3, KPNA2, ATIC, FGF18, UBE2J1, PAK1, PPDPF, CLEC2D, GRB14, SCGN, ZAP70, RHOC, FCGR2A, TXNDC5, NOL7, S100A12, CISH, RIPK2, IFIT3, DLX2, RASL12, MRC1, RBPMS2, HLA-DRA, FAM20C, GSTM1, ATP6V0E2, LARP6, TUBB, MYOT, FMN1, CD8B, SLCO2A1, PLAAT4, SNRPG, KIF6, IFITM1, DKK3, ITM2A, STAT5A, DSCC1, PRR5, ELL2, LPCAT3, PCNX1, RPL13, CASQ1, CD53, BTN3A2, CHST12, TIMM21, LRFN3, GZMA, KCNJ5, CCL2, SERPINB1, BATF2, HOXB2, WNK3, CTNND2, PRKAR2B, COL1A2, QTGAL, TMSB4X, PHYHD1, GIMAP4, IARS2, CXCL10, SREBF1, ACADS, NRIP1, OPLAH, PARP14, STEAP3, HLA-DOB, PLIN2, VSIG4, PITPNM2, ALG10B, TRAF5, BCL2, RPS14, HIGD2A, IL18R1, BOK, MPRIP, DEPP1, TEAD4, APOL6, GPR18, GTSE1, FCN3, UGCG, ABCG1, GIMAP6, GFPT2, LMCD1, TFPI, PSMB9, CPAMD8, HSPA8, TRAM1, AKR1B1, FCRL6, C1QC, ANPEP, SEMA4B, PPARG, MT1A, HLA-DPB1, LAT, FHIP1A, C1orf105, GBP4, ACSM3, RBM3, LNPK, ZKSCAN7, MX2, DYRK2, CNN1, SKAP1, SLC30A5, FCMR, APOL4, CD274, CHL1, C3AR1, DNMT1, PKP2, ELOVL7, DAB1, PTPRCAP, EIF3M, TSPO, MSRB1, SBK1, TENT5B, SNRPF, CX3CR1, POGLUT1, EDNRB, ASB12, POPDC3, FURIN, IL2RB, ATP1A1, AMY1B, NEB, AASDHPPT, DAZAP1, AMER1, CHCHD7, TRAPPC3, GALNT15, ABAT, CILK1, ASB11, CCR7, CLC, KIAA0040, CUTA, RPS27A, GCHFR, PIGP, TMEM70, SERPING1, RAB15, FPR1, PEBP4, PLEKHF1, SHISA3, STAT4, C7, GPATCH11, CADM2, BCAS4, BMPR1B, ACLY, TOP3A, CXCL11, PHACTR1, DPY19L4, AOX1, KCND3, MRPL24, PI15, TLCD4, CBS, COL4A5, HMOX2, C1QB, ETFA, GZMK, CRIM1, BBS12, SAA2, ADAMTS9, ACKR1, TIMP1, EI24, ADH1B, MT1M, PC, APOBEC2, RPS28, NDUFA12, PLD1, SUMO2, CIART, SERPINB8, RPL10A, SNRPN, ICAM1, HSPH1, CCNG1, COX5A, MEDAG, ALOXE3, CIRBP, C2CD2, XRCC4, HMGCS2, VDR, TRDN, TNC, FRMD4A, SECTM1, PTTG1, KCTD12, HACD1, FBXO33, MAP3K6, PTP4A3, SLAMF1, DRAM1, C1orf162, PTEN, ITM2C, LIMS1, CDH11, INSYN1, RFTN2, P2RX5, CCND2, GGT5, TWSG1, PTMA, ELOVL6, TMEM256, ZNF337, ZNF711, IL1R2, JPH1, DHRS3, ALOX5AP, CARD11, CD2, ANKRD2, HSD17B12, RPL17, FKBP1A, C3, LDHB, KY, TXNDC17, MSR1, SSBP2, ARL4A, CD40LG, RNASE2, GBP2, RSRP1, RARRES1, TLR3, PER3, CYB5A, CKAP2, CYSLTR1, CD79B, NDUFAF2, SAMD9L, ABCB1, PPP3CC, BRAT1, MAP1A, NME2, GPSM2, ALDH6A1, TMTC1, NQO1, EGFLAM, ERAP2, MCEE, SPP1, FAM151A, SERPINA3, RTL9, HSPE1, FAM162B, CD96, BCL11B, RUNX3, HDAC6, RIC3, HACL2, NID1, CYB5D1, TLE5, GNLY, SLC25A42, ZBTB16, UQCRH, KLRC4, FADS1, WARS1, PSME2, L3MBTL4, CYP4Z1, CRISPLD2, UQCRFS1, PCDH18, RCN1, EXOSC6, CARHSP1, FCER1G, GPN1, CSDC2, TNFSF10, USP31, SIGLEC9, XBP1, RDH14, STEAP4, IL6, TRIM4, ALDH9A1, VCAM1, KMT5B, LPAR5, SV2B, STK35, LCN6, SLCO4A1, NNMT, PKDCC, NLGN1, MOK, FEZ1, PVR, RPL36, CA14, MAL, CACNA1C, RPL21, CAMK1, HOPX, PPP1R16A, APRT, AQP4, PRICKLE1, ATP8B4, NDRG2, CEBPB, FAM13B, CD14, MCTP1, SLC11A1, GANAB, EVL, ADCY7, CCL5, RAB29, GPT2, HIBCH, TRIM8, GBP3, POR, RPS13, SMOX, ZFAND5, ST6GALNAC3, COL5A1, NDUFA8, ACKR4, SLC38A1, FMO5, CYC1, IRX3, NT5DC2, FCGBP, CD247, NEU3, SELE, PRKCH, FABP5, VKORC1L1, HSP90AA1, CNTN3, VHL, RPS20, SHROOM3, NFKBIZ, RPL24, MXD4, TRIB2, GIMAP1, GNMT, CHI3L1, PWP1, CPM, ZDHHC9, SLC1A4, IL32, C19orf12, IDO1, SACK1B, ADA, NR1D2, PLTP, FGFBP2, TMUB2, MATK, AARS1, POF1B, SLCO1C1, SLCO5A1, IRF1, MRPL20, TCEAL4, NPTX2, DLST, STRADB, PTDSS1, FERMT3, CD3G, PPIAL4A, HGF, LYVE1, NCR3, GPT, ZP3, DEDD, ART3, GIMAP8, CD160, ITSN1, OXR1, STOX1, CCR6, PLEKHA7, CHRDL2, TCN2, RPS4X, P2RY2, DUSP23, FOXO1, S100A9, ACACA, CHAC2, RSAD2, GRAP, TBX5, TUBA1C, IL16, THBS1, S100A8, DTWD1, NAALAD2, CD109, MTHFD2, GPR4, SLC7A1, C1R, TRIM22, MCM3, MAPK8IP1, CLEC4F, SLC41A1, TNFRSF17, ETNPPL, CSF1, NCALD, PVRIG, PARP9, SULT1B1, GPR183, ACOT2, MYH6, TMEM176A, GSTM4, LY9, GEMIN2, TNIK, SLC7A8, SCD, STAT3, PLA2G2A, ECHDC2, ID3, PRADC1, DDX24, ZNF697, MLLT11, GPX8, CYP4B1, CD3D, SUOX, TMEM245, GPAM, QRFPR, EPHA3, ALOX5, GPATCH4, PTX3, CDR2, RELN, IFI30, CD163, IL7R, GTPBP6, CD40, DENND2D, ST6GAL1, LYN, JCHAIN, CCT2, TRAT1, EEIG2, APOL3, SCAP, TAP1, CD74, PLSCR1, KLRB1, SUPT7L, CRTAM, RBFOX2, LRRC17, IL33, IL1R1, KCTD7, PLSCR3, PDHB, SGPP2, ADCY3, FCGR3A, PCED1B, IFI16, ANGPTL4, PLOD1, CDKN1A, AQP3, RPL14, HLA-C, IRAK3, NPM1, TLR2, DNLZ, ADAM7, ADAMTS15, APOL1, ILRUN, RPL18, CYBB, GPM6B, PTGS2, SNX16, LEF1, IDH2, IFIT2, LPIN1, CALCRL, EEIG1, VEGFB, PFKP, SLC26A2, C1orf50, SAMD3, CCL8, SP110, TNFAIP6, KLRD1, BCAT2, B4GALNT3, PTPRF, DNAJA3, ELOVL2, FCRL3, GIMAP7, BLM, CRYZ, PMM1, CCR2, GIMAP5, PLP2, BCL6, ELP2, BIRC3, EXOSC3, ZNF471, AGAP3, LAD1, CKS1B, ZDHHC16, IL33R, TM4SF18, CEBPD, SLC36A4, SNRPB, CCR1, KBTBD12, BMAL1, CD38, NAA20, LIME1, CRLS1, TEF, RASGRP1, PREB, RDH10, TAP2, CCDC50, TSPYL2, DPYSL4, AGPAT2, SLC71A2, APEX1, HLA-DPA1, CEMIP2, EEF1G, DUSP5, FKBP11, PMPCB, CHDH, ARRDC4, KLHL41, AP3D1, HLA-DQB1, MID1IP1, GPBAR1, SH3PXD2B, MMP28, CYFIP2, AREG, ITGA5, MPP3, HLA-DMA, SLC22A5, ETNK2, C1QTNF1, MYC, ALDOC, ARID4A, EOMES, DHRS7C, FASN, LRRC10, IGSF6, CTSC, TLR4, LCN10, MGST1, IGLL1, THOC3, PIM1, BANF1, ZNF653, RWDD2A, RPL13A, FAHD1, PYHIN1, BCL3, E2F8, NAMPT, RAB10, ZFX, RRAD, ADGRD1, TXNRD1, HAS2, MBLAC2, AP1M1, MPC2, SNURF, TYMP, MCRIP2, GALNT17, DTX3L, SF3A3, GZMM, MT1X, DOCK10, FLT3LG, NALF2, ABCA8, ILF2, STAT1, RAD21, CSRP1, EDN1, A2M, B4GALT6, IFI44L, PGRMC1, CLIC2, MPDU1, PNP, LAPTM5, CFTR, IARS1, PDXK, HSP90B1, CDH13, ATF5, ACACB, LPCAT4, CD81, CAVIN2, SOCS3, OCIAD2, CD68, PRSS33
Column: 41598_2024_56562_MOESM3_ESM.xlsx-Downregulated_genes-Downregulated_CVD_genes

Genes (647): KPNA2, IL7R, CD83, LEF1, IL1R1, LAMA4, MATK, DUSP5, ADAM9, CXCL16, IRS2, CCT2, GPX3, C1QC, NME2, HOPX, AGO1, ITGBL1, C5AR1, FCGR3A, RPS20, ODC1, HDAC11, SEMA3E, TBX5, THBS4, SLA, FOSB, VCAN, HJV, OXR1, THBS2, FMOD, GZMB, EOMES, TGFB2, MAP3K13, FPR2, CCR7, IFNAR1, MKNK1, ZFX, NR4A2, RNMT, LCP1, DPT, CEACAM6, BCL6, PTTG1, TRIM8, PLIN2, SOCS3, MCM3, ACLY, ENTPD1, TYROBP, HBB, C1QB, PAK2, NAMPT, C3, MSR1, EPHA3, TRPC4AP, HTRA1, IL1R2, PLCG2, IL18R1, WNT9A, CST7, RIPK2, BATF2, CXCL1, MGP, H2AC18, MAP3K2, RPS27A, ZFP36, FYN, PTAFR, GBP3, PTPRC, BMAL1, HLA-DMA, IL17RA, LUM, LTB4R, NRG1, SKAP1, FCN1, CSF3R, BLM, ANTXR1, TGFBR2, CD81, DNAJA3, PAK1, FZD7, NFASC, LIMK1, CXCL8, GRIA2, SEMA3G, CD58, TFPI, ADAR, ITGA5, PDHB, RAD21, GBP2, LCK, FOSL2, HLA-A, CHI3L1, COL1A1, CAMP, HLA-DPA1, PVR, WARS1, TMSB4X, ITGAX, MCL1, SCD, IL13RA1, ZBTB16, CLEC4D, HSP90AB1, ATP1B4, KRT7, RPSA, CD2, NPM1, ANPEP, NDRG2, CREM, CD24, MAP3K8, CX3CR1, RPL13A, LEPR, PELI1, MAFB, CLEC12A, LYVE1, FKBP8, SNCA, FMN1, KLRD1, FGF12, EIF3M, MME, LAMP2, NFKBIZ, IPO8, H4C14, TNFSF10, NRIP1, IL6, CD14, PLAUR, TUBB, IGLL1, CEACAM1, F13A1, TNFRSF12A, A2M, LRRFIP1, DYNLL1, SLAMF1, CDKN1A, HLA-DQB1, ITGAM, TNFRSF25, SLC40A1, SDCBP, CIRBP, CD68, CD79B, OSM, ARF3, CD93, CREB1, CD36, ZYX, BCL10, SAA1, HMOX2, RNASE2, BIRC3, STAT3, ALOX5AP, H2AC20, CCND2, PRKCH, FCGR2A, NFKBIA, ORM1, SAMSN1, PTEN, RXRG, PTX3, RAF1, NLRC4, NKG7, CCR2, UCHL1, IL1B, MXD3, HLA-DRA, MAP3K6, FCER1G, GZMA, CYB5A, SASH3, NEU3, ANKMY2, FCN3, GJA1, S100A12, LIMS1, S100A9, G6PD, S1PR1, TPCN1, ANXA3, CD79A, ASPN, PTN, MATN2, NFIL3, IRAK3, ACOX1, CD1C, FGR, ITLN1, RPL17, CCL4, MFF, LGALS8, AMFR, HLA-DQA1, RELN, CD8B, MMP9, RASGRP1, LOXL2, BANF1, STAT5A, CCL20, GORASP2, LTBP2, NCF2, TIMP1, HFE, LYN, DDIT3, BECN1, CPT1A, ADGRL3, TGM2, IDO1, IFIT2, MAP4K1, FKBP1A, GPT, PRKAR2B, ANOS1, FOXO1, COL4A5, RGS4, AGTRAP, COL1A2, BMX, APMAP, LAPTM5, LPIN1, COL5A1, SUMO2, POSTN, COL3A1, PFKFB3, CAV1, LCN2, NID1, LY9, UBE2I, AREG, SELE, ELMO2, CDR2, GSTM4, GADD45B, IL32, CCNG1, ABCB1, MYH10, HDAC6, CHORDC1, GSTM2, PRDM1, P2RX1, VHL, HSP90B1, FKBP3, CCL8, SERPINB8, BCL2, BPI, CXCL2, NPPB, AKR1B1, SLC1A2, TLR8, APOBEC2, PMAIP1, RGS1, PROM1, TNC, VMP1, GABARAPL1, GPBAR1, IDH2, CCDC80, RPS13, IGSF6, NCR3, SERPINA1, BCL3, IL33R, LILRB2, NQO1, TNFAIP3, IFIT3, NLRP12, FGF14, AARS1, NLRP3, ATP1B3, KCNN3, RBFOX2, MX1, CENPF, OGN, YBX1, HAS2, CRYZ, CCL2, IQGAP1, PTGS2, CXCL14, FURIN, MXD4, CISH, SIGLEC9, ACKR1, SMAD4, FCGR3B, IL1RN, PPARG, JCHAIN, SORL1, E2F8, PDGFC, TGFBR3, CSF1, ADIPOQ, CCL5, AIF1, TXN, C1R, CARD11, ICAM1, VCAM1, CCRL2, IL16, IWS1, PTMA, IL10RA, FBXO32, RAB32, GZMM, HK3, ACKR2, IFI16, CD3G, H2BC21, LTA, NPPA, GPER1, LPAR4, GNLY, GANAB, SIRPA, PPP1R15A, LDHB, CALM1, ETS2, FPR1, HSPA2, IER3, KLF4, RPS14, FGF18, ATP1A1, MYC, FRZB, LTBP4, TNFAIP2, TRIB1, AASS, FASN, CLEC5A, HLA-DRB5, TYMP, CDK5R1, GNAI3, PLA2G4C, ZEB2, CD33, SLC2A1, ALDH1A1, S100A8, LY96, CCR6, TIMP2, RPL13, MAPT, ABCG2, MYOC, FLT3LG, CD163, MPRIP, SLC11A1, HLA-DPB1, JDP2, PLA1A, SPP1, C3AR1, CSF2RA, TREM1, GPX8, FERMT3, PLA2G2A, IFIT1, CFTR, TLR4, APEX1, CYFIP2, GLUL, IL2RB, AQP9, ID3, RSAD2, SFRP4, H4C15, JUN, BCL2A1, HSPA8, PIK3R1, PTPRCAP, CEBPD, PRKCI, XPO1, CXCL11, NR4A3, CD3E, VNN2, DYRK2, SERPINE1, CD247, HNRNPU, LYZ, NUMB, CD3D, DNMT1, THBD, CD37, TLR2, PSME2, EXOSC3, IL33, TXNDC5, P2RY2, EREG, AOC3, CEBPB, ACSL1, MBP, CEACAM8, MPEG1, PREB, CLEC7A, ZFP42, HGF, MMP16, FES, CYBB, PGLYRP1, HDAC4, SUMO1, GNA14, PIM1, GSTM1, MAPK8IP1, XRCC4, ADM, FBLN1, GPR183, LPAR5, THBS1, CD55, GTSE1, MYH6, HSPE1, CEBPA, CKS1B, MOK, LMNB1, F3, CD74, SRGN, PPID, FLOT2, MRC1, CD300LF, ADA, PPP1R16A, CLEC4E, THY1, CD40, TBKBP1, TLR3, GPC6, MAPK10, CD7, TXNIP, NT5E, MX2, PADI4, IRF1, TRIL, SRPK1, JAK2, HPGDS, RPL21, HSPA1A, TGFA, FGF1, MFAP4, ADCY3, SERPINB1, DCTN1, TNIK, FN1, RAB10, RBM3, FOS, GSN, PTP4A3, PANX2, EDN1, CDH11, CXCL12, CD38, CD274, ZAP70, AQP4, TRAF5, CCR1, SLC2A3, HBEGF, ADGRE2, CTSK, STAT1, H2BC3, IGF2R, HAPLN1, NMNAT2, TNFAIP6, ARG1, ADAMTS4, TXNRD1, CD40LG, RUNX3, MAPK3, CREB5, ALOX5, SPI1, RGS2, CXCL10, EEF1G, HP, SFRP1, SUPT7L, EFEMP1, TIMP4, MAFF, SLPI, KLRB1, NPR3, FAP, CD53, SERPINA3, LPAR2, STAT4, HNRNPD, TSPO, HSPH1, BST1, EPAS1, PSMB9, OSMR, ANGPTL4, GRB14, RPL14, CCND1, KIT, GNB3, HLA-DRB1, EGR1, ABCG1, WTAP, FREM1, FKBP5, POR, ACTN1, NCF4, RPL18, TEAD4, HNRNPDL, RNASEL, DUSP1, CHL1, RHOC, ZNF281, VDR, SAA2, PDLIM7, TYRO3, XBP1, NFE2, SREBF1, SLC16A3, HSP90AA1, MGST1, HLA-E, EXOSC6
Column: 41598_2024_56562_MOESM4_ESM.xlsx-List_of_First_Neighbours-List_of_First_Neighbour_Genes_of_identified_human_CVD_related_Key_Regulators

Genes (234): FRZB, CYFIP2, CLEC5A, KLRD1, TXNDC5, DYNLL1, EEF1G, EIF3M, MX2, RUNX3, AKR1B1, PRKCI, PFKFB3, GPX3, RPS14, LIMS1, ITGBL1, PELI1, CD68, PDHB, SLC11A1, PSME2, CHI3L1, CCND2, MAP3K2, CLEC4E, VCAM1, IQGAP1, TXNIP, LAMP2, GRIA2, MKNK1, HDAC11, BIRC3, CAV1, KLRB1, RPS27A, MXD3, CD36, ACSL1, WARS1, CPT1A, GANAB, WNT9A, CREM, BCL2, HSPH1, MME, HSPA1A, CREB5, DYRK2, DNAJA3, ALDH1A1, NR4A2, RPSA, SFRP1, A2M, RPL13, SLC40A1, ITGAM, CRYZ, GPBAR1, HDAC4, HOPX, NCF4, ZYX, HK3, RPL18, BMAL1, MMP9, TFPI, ODC1, CDK5R1, GSN, HSP90B1, TBX5, NFKBIA, GNA14, UCHL1, SRPK1, CTSK, ITGAX, FERMT3, STAT3, JUN, LGALS8, CST7, RPL13A, CLEC7A, EXOSC6, NUMB, ARF3, RXRG, POR, CEBPB, MAPK8IP1, FASN, EXOSC3, SMAD4, CLEC4D, GNAI3, HSPA8, AMFR, SLC16A3, GRB14, HSPA2, HJV, CD81, VDR, FKBP3, RPL14, BANF1, TNIK, ACLY, STAT1, CREB1, RBFOX2, POSTN, PLCG2, PRDM1, MAPK3, RPS13, ATP1A1, MAFB, ACOX1, IRAK3, KCNN3, ZFP36, ZFP42, GLUL, PROM1, GSTM1, G6PD, FKBP5, ANPEP, MMP16, BLM, CCNG1, PLA2G2A, KPNA2, FKBP1A, EGR1, YBX1, CLEC12A, MCM3, CFTR, GPT, MXD4, ITGA5, HSP90AA1, EPAS1, FAP, HSPE1, GSTM2, GPX8, TRIL, PPID, FN1, SCD, LPIN1, HDAC6, LTB4R, FBLN1, PSMB9, BECN1, SDCBP, MPRIP, SLA, CCT2, ABCG1, MAP3K6, HSP90AB1, LRRFIP1, XPO1, RAD21, APMAP, IDH2, TRAF5, TIMP2, AGO1, C3, HPGDS, ADAR, MFF, ABCB1, PREB, APEX1, SLC2A3, STAT4, EOMES, CEBPA, MAPK10, TEAD4, RPL21, SFRP4, SLC2A1, LCP1, GORASP2, PRKCH, CCND1, PPP1R16A, TSPO, NR4A3, NLRC4, FBXO32, MAFF, RNMT, SLPI, FKBP8, VMP1, NMNAT2, GSTM4, AASS, RPL17, GABARAPL1, MOK, DCTN1, ABCG2, NFIL3, THBD, PDLIM7, PPARG, CEBPD, GNB3, UBE2I, IWS1, RPS20, NDRG2, CKS1B, CALM1, ADA, HBB, CYB5A, CD93
Column: 41598_2024_56562_MOESM4_ESM.xlsx-C_elegans_orthologous_genes-initial_alias

Genes (235): SLC16A3, ALDH1A1, FBLN1, GSTM4, MAFB, PSMB9, RBFOX2, STAT1, CD81, UBE2I, LGALS8, MXD4, PPID, HSPE1, MPRIP, RPS13, RXRG, HSP90B1, HSPA8, FASN, SLA, CAV1, ITGA5, POSTN, KLRB1, PRKCI, GPT, STAT4, CCND1, PPARG, RPS20, SRPK1, NDRG2, CLEC12A, TEAD4, LCP1, SLPI, CLEC4E, PDHB, RUNX3, FKBP8, CEBPA, LIMS1, CCND2, ITGBL1, JUN, GPBAR1, ZFP36, BCL2, APEX1, FAP, AMFR, ITGAX, ARF3, ABCB1, BECN1, VMP1, CTSK, SLC40A1, BLM, EPAS1, CHI3L1, PPP1R16A, CFTR, PLA2G2A, YBX1, LTB4R, TXNDC5, LAMP2, MMP9, PFKFB3, FRZB, CREB5, ITGAM, CD93, CREM, NFIL3, CKS1B, MAPK10, NUMB, DCTN1, RPL17, ACLY, HSP90AB1, POR, VDR, HK3, DNAJA3, RPL13A, CCNG1, LPIN1, TSPO, HJV, NR4A2, ODC1, MAPK3, BMAL1, CREB1, GNA14, EOMES, TRIL, MFF, AASS, HDAC6, SLC2A1, CPT1A, AGO1, CEBPB, THBD, ANPEP, ACOX1, IWS1, GPX3, LRRFIP1, HPGDS, CYB5A, CLEC7A, MAP3K2, ZYX, MMP16, STAT3, SCD, KCNN3, PELI1, GPX8, KLRD1, NR4A3, WNT9A, RPS27A, MAPK8IP1, FN1, SMAD4, RPS14, EXOSC3, RPL21, ADA, MX2, RPSA, HSPH1, EIF3M, RPL14, EXOSC6, CST7, CDK5R1, CALM3, AKR1B1, DYRK2, HSP90AA1, HOPX, FKBP3, PROM1, CEBPD, KPNA2, ABCG2, HBB, RPL13, HDAC11, APMAP, NMNAT2, TXNIP, DYNLL1, RAD21, SLC2A3, A2M, CALM1, GSTM1, C3, CD68, SDCBP, FBXO32, MAP3K6, ACSL1, TBX5, MOK, CRYZ, XPO1, HSPA2, GSTM2, HDAC4, CD36, FERMT3, NCF4, RPL18, ATP1A1, NFKBIA, TIMP2, GORASP2, PRDM1, BANF1, GNB3, PLCG2, TRAF5, MME, CCT2, PSME2, GNAI3, EGR1, VCAM1, NLRC4, ADAR, G6PD, EEF1G, MXD3, TNIK, UCHL1, TFPI, ABCG1, WARS1, PRKCH, CYFIP2, PREB, FKBP1A, ZFP42, SFRP1, FKBP5, HSPA1A, PDLIM7, CLEC5A, IQGAP1, SLC11A1, GSN, RNMT, MCM3, SFRP4, GABARAPL1, CLEC4D, GRB14, IDH2, GANAB, MKNK1, GLUL, IRAK3, MAFF, GRIA2, BIRC3
Column: 41598_2024_56562_MOESM4_ESM.xlsx-C_elegans_orthologous_genes-initial_ensg

Paper: PMC10980734
